Gene lists read by software from the paper's tables and supplementary files (Rummagene). Names were converted to human gene symbols, whatever the organism studied; row order is not kept.

Genes (6): ANGPT1, HLA-DRB5, HS3ST2, PDZRN3, PLN, TTN
Column: v1.xml-Table_3-Candidategene

Paper: PMC10106428
